Paper: PMC6416975
Source: Rummagene, which extracts columns of genes from supplementary tables. Genes are given as human symbols even where the study used another organism, and not in the table's order.

Column: 12885_2019_5403_MOESM4_ESM.xlsx-Supplementary_Table_3-Gene_name
Caption: 209 that were associated with differentially-expressed genes (FDR < 5%), representing a total of 16**4**  Table S3. List of CpGs located in genes that are differentially expressed between breast cancer and matched-normal TCGA samples and whose methylation levels are correlated with cognate gene expression. (XLSX 61 kb)
Genes (157): WT1 RGS20 CADM3 FEZF2 PGLYRP2 TLX1 GALNT17 NCOR2 RBM47 CFTR ZIC5 MACF1 HOXC4 TBX15 ITPKA MCF2L2 CLXN NCALD PHOX2A RBFOX1 CRYAB CLDN6 SSH1 POU3F3 HOXD9 SYNPO CPXM1 MPZ ARHGAP23 NXPH1 DDR2 LILRA4 CLDN10 FOXG1 INA SLC7A14 PENK HOXA10 HCK DYNLT5 CYTL1 NEFM ZNF454 USP44 NPAS4 BCL9 PRKCB GUCA1A PROKR2 CLEC14A SMYD3 ITPRIPL1 LHX4 SALL1 TECR PDX1 DNM3 GRM6 TMEM132C MOB3C ZNF177 SIM1 KLHDC7B SEZ6L2 IHO1 RYR2 CCDC184 OTX1 DLEU7 CDH4 PRAC2 SIRPA ALX1 ADGRD1 SLC38A4 KCNAB1 ZNF154 NPTX2 ANKRD53 F2RL3 MYOM2 RARRES2 CHST2 DPP6 LTBP2 TAC1 HS3ST2 RNF220 TDRD10 XKR4 SRGAP3 TNFAIP8 RGS17 PCBP3 ENPP2 FCER1A VWC2 PTPRN GAL3ST3 TMEM145 EPHA10 PHACTR1 SCT NRXN2 PACRG RGS22 DLGAP2 CUX1 RBMS1 COL11A1 GCK FERD3L MYF6 HTR6 SKI AHRR NKAPL CRP ADGRL4 NR1I2 VOPP1 PRKAR1B SHF GALR1 ITIH5 CD1C NR5A2 KCNK9 BATF LEP PRDM16 NES PAX6 TMEM196 SEMA6C ADCY4 CCDC181 DPYS WNK4 HMCN1 CBLN4 LHX2 LHX1 SYNPO2L PCDH17 SALL2 MACROH2A1 DLK1 CCDC8 RGS6 MYT1 TAMALIN CA3 GPRC5B MAML3 RIMBP2 PRRT1

Column: 12885_2019_5403_MOESM1_ESM.xlsx-Supplementary_table_1-Gene_name
Caption: of distal regions, such as enhancers, is relevant for gene regulation in breast cancer [4**1**]  Table S1. List of CpGs differently methylated between breast cancer and matched-normal samples. (XLSX 61 kb)
Genes (264): CD247 TIPE3 TMEM196 CYTL1 ZIC1 NCALD INA FOXA2 CRYGD GNG4 NKX2-1 MOB3C AHRR IHO1 DNM3 CSMD3 CYP26A1 SALL1 PDE4C PROKR2 SSTR1 DIP2C CLXN NKAPL VGLL4 CRYAB DLEU7 ADGRD1 COL11A1 TACC1 RYR2 ZNF106 OR14J1 BATF FCER1A RGS17 OTP GUCA1A GPRC5B JAK1 VAX1 CRP CACNG8 MYF6 TECR TNFAIP8 OTX2 NPTX2 RABGAP1L OTX1 TBXT HMCN1 SIM1 ZNF709 CCDC8 PRDM16 TMEM132C HTR6 HOXD9 C1QL3 RIMBP2 POU3F3 RARRES2 NR1I2 CDH4 LEP ENPP2 ZMIZ1 USP44 ITPKA NXPH1 FOXD3 VWC2 SHF NRXN2 PDX1 SPTBN4 SRGAP3 OR10J1 PCDHGA4 NAV1 CA3 RBFOX1 PRDM13 EPHA10 SHCBP1L CHRNA4 SLC6A3 PRAC2 PRRT1 ZNF560 ACTL6B NR5A2 MYOM2 PITX2 C12orf42 TBX15 TRIM46 ITIH5 TMEM145 CRYM RPTOR L1TD1 PRDM14 ZNF454 DBX1 PAX6 TAC1 CLDN10 DNAAF3 ZNF154 ZNF217 NCOR2 OR2M3 HCK C1orf94 FEZF2 CD1C CUX1 ANKRD53 CPXM1 ONECUT2 SALL2 SKOR1 ZNF177 WNT3A ASIC2 SLC7A14 MPZ RBMS1 ZIC5 GCK SCT TULP1 KCNK9 RFX1 ZIC4 MACF1 RGS22 ADGRL4 DLK1 KCNAB1 ALX1 CCDC184 MYT1 RNF220 TDRD10 HS3ST2 SSH1 TNR POU4F2 NPAS4 IGLON5 WNK4 CBLN4 ADORA3 PTPRN2 LHX4 CFTR CD1B ARHGAP23 SYNPO GRM1 SYNPO2L ZMYM4 PAX5 LHX1 GABRA1 LHX2 GALNT17 WT1 GCM2 FERD3L PRKAR1B ADCY4 FSD1 PHACTR1 CELF2 PRKCB GALR1 PCDH17 HOXC4 DYNLT5 KLHDC7B TLX1 NES SELENOW MAML3 MCF2L2 OPCML DPP6 DOCK2 CD1D LTBP2 SOX1 SEMA6C PGLYRP2 NKX6-2 NEFM CLEC14A FOXG1 TMEM132D PHOSPHO2 NEUROD1 PHOX2A SIX6 CLDN6 DDR2 APCS PTPRN SSTR4 SMG6 EVX2 NKX2-6 DPYS CCDC181 GAL3ST3 FMN2 CADM3 IZUMO2 OPN3 ITPRIPL1 HJV SIRPA POLR1D SMYD3 HOXA10 BARHL2 SLC38A4 PPP1R12C OLIG3 PCBP3 SLITRK1 MACROH2A1 GRIN1 SEMA4A RGS20 ADAMTS16 CHST2 F2RL3 MAST1 KCNQ2 SCRT2 TAMALIN VOPP1 PACRG SKI GRM6 TRH XKR4 SEZ6L2 PRKCE RGS6 BCL9 DLGAP2 TBR1 HOXD8 DMRTA2 TTBK1 SST PIP4K2A PENK LILRA4 RBM47

Column: 12885_2019_5403_MOESM6_ESM.xlsx-Supplementary_Table_5-Gene_name; 12885_2019_5403_MOESM5_ESM.xlsx-Supplementary_Table_4-Unnamed_0
Caption: We next determined which of the 9**6**  Table S5. Results of OncoScore analyses for the 164 differentially-methylated and differentially-expressed genes. (XLSX 35 kb)
Genes (92): CUX1 NPAS4 CBLN4 PRAC2 ZNF154 PCBP3 CLEC14A ENPP2 HOXA10 LHX2 ARHGAP23 RARRES2 MYOM2 RGS22 ZNF177 RIMBP2 ADGRL4 CA3 F2RL3 SKI RYR2 DYNLT5 LEP USP44 PACRG GALR1 HOXC4 LILRA4 RGS6 HOXD9 TAC1 FOXG1 DDR2 XKR4 DPYS CRYAB CPXM1 CLXN PCDH17 SCT CDH4 TAMALIN RBMS1 DLK1 NCALD CLDN10 TDRD10 SIM1 SRGAP3 CYTL1 CCDC8 SSH1 VOPP1 MYT1 NR1I2 CADM3 HTR6 TBX15 GPRC5B SMYD3 OTX1 GALNT17 NES RNF220 WT1 NR5A2 TECR RBM47 NRXN2 ANKRD53 SIRPA RGS17 SLC7A14 FCER1A NKAPL HCK BATF TMEM132C TMEM145 PRRT1 ITIH5 KCNAB1 BCL9 CCDC184 NPTX2 ALX1 ADCY4 PENK MOB3C MYF6 MACROH2A1 ITPKA
